Source: Rummagene, which extracts columns of genes from supplementary tables. Genes are given as human symbols even where the study used another organism, and not in the table's order.

Genes (14): RPS13, RPS15, RPS16, RPS17, RPS18, RPS19, RPS20, RPS21, RPS23, RPS24, RPS25, RPS26, RPS27, RPS5
Column: SMLL-22-e75258-s001.docx-0-Page

Paper: PMC13690610
